Source: Rummagene, which extracts columns of genes from supplementary tables. Genes are given as human symbols even where the study used another organism, and not in the table's order.

Genes (19): FYTTD1, SARNP, POLDIP3, THOC6, THOC3, ZC3H11A, THOC7, SRRT, ERH, NCBP1, THOC5, NCBP3, ZC3H18, ALYREF, DDX39A, NXT1, THOC2, LUZP4, CHTOP
Column: BCJ-2016-0010.nxml--Unnamed_0
Caption: together in different combinations to make alternative forms of TREX [14–19] (Figure 2 and **Table 1**)  Composition of the TREX complexTHOsubunitsTHOC2THOC3THOC5THOC6THOC7TREXsubunitsDDX39AALYREFUIFLUZP4CHTOPSARNPPOLDIP3ZC3H11AERHTREX-associated proteinsNXT1ZC3H18SRRTNCBP3NCBP1

Paper: PMC5095910
